Paper: PMC12178006
Source: Rummagene, which extracts columns of genes from supplementary tables. Genes are given as human symbols even where the study used another organism, and not in the table's order.

Column: 12967_2025_6704_MOESM1_ESM.csv--Gene_Symbol
Genes (575): NEU1, ACP2, UGT1A10, CYCS, DLD, HSD17B13, ABCG5, PRKAA2, NPY, ADA, INSR, ACSL3, PEX12, PIPOX, MMUT, SFTPB, SERPINA1, F9, AKT2, CYP3A4, HSD17B12, TAT, LMNA, SI, ACP5, ALDH1A1, ADRB2, PPM1K, TH, BCS1L, SLC27A6, BCHE, ALDH5A1, GH1, PEX26, CYP2C9, PCK2, PC, SLC1A1, ELOVL6, ABCC8, FFAR3, NAAA, ASS1, ACADSB, TGFB1, SCD, LIPE, LPIN1, PEX6, ACOX3, EGF, FURIN, SLC1A2, GPX4, CTNNB1, PCCA, MCEE, GABRB3, APOE, HGD, HSD17B10, IL10, ALDH2, LDHA, KRAS, MLXIPL, SREBF1, FASN, CYP1B1, IGF1, PLIN2, ASPA, PHYH, CXCL8, GCDH, MECR, ACSL4, LIAS, RARS1, SMPD1, SFTPC, CYP2C19, PEX3, VDR, AGPAT2, POR, GSR, GPAM, CS, HACL1, NR3C2, ACSF3, ACLY, GAD1, ELOVL4, TYR, VEGFA, IRS1, PNPLA8, ACAD8, GGT1, SOD2, CPT1B, RARG, SNCA, NAT2, SLC7A5, GPBAR1, ATP8B1, EPHX2, AGXT2, SLC38A2, LCAT, PEX13, CAV1, LDLR, DGAT2, ELOVL2, PPARG, HNF4A, BCAT1, CCL2, TLR4, SLC6A3, ACSL1, DECR1, SLC7A7, GAREM2, AKR1A1, GCG, ABCD4, FFAR4, BTD, SLCO1B1, ABCD1, ELOVL7, CRABP2, CYP4F3, CPT1A, FAR2, HNF1A, FADS6, GAA, GPT, HADHA, LIPF, PIK3CA, PTGS1, TTR, MAOA, BGLAP, HCFC1, ADIPOQ, APOB, ALDH4A1, IDH1, FABP6, BCKDHA, FAAH2, ACSL6, PDK4, GLA, CASR, SCP2, ABCA3, CPT2, CD36, ACSL5, DAO, RARA, OTC, SLC19A1, HLCS, PNPLA2, APOA4, MAPK8, ABCG2, ALOX12, ACSM1, ELOVL5, BRCA1, CYP4A11, RARRES2, SHBG, AASS, ENPP1, SLC10A1, SERPINE1, GCKR, LPAR3, LIPC, FAH, CSF2RA, SLC3A2, HADHB, ECHS1, GLUL, UGT2B7, SLC27A5, HCAR2, OAT, CFTR, RXRA, LPAR1, NAMPT, UMPS, FDFT1, CETP, ETFB, UCP2, PPARA, ICAM1, ABCA1, ACAA2, SLC3A1, FADS1, SLC2A9, MMADHC, CPS1, ASL, CYP21A2, LIPG, SLC22A5, AR, PDP1, MMACHC, FOS, CYP27A1, FH, NR1I3, CES1, CRABP1, BRAF, CYP4V2, CYP7A1, GAD2, LIPA, UGT1A6, ANGPTL3, SLC1A4, PEX1, IGF1R, FBP1, CYP3A5, PEX10, RYR1, FGFR1, UGT1A9, PLA2G2A, SLC25A13, APOA5, APOA1, CBS, SLC2A1, PTEN, TECR, SLC27A1, FABP9, HSD3B7, G6PC1, PNPO, MAT1A, GFAP, NR1H4, GUSB, CYP2C8, FFAR2, FA2H, GBA1, PTGS2, MCCC1, LEP, DGAT1, SOAT2, CYP2B6, MMP1, PPIG, PRPS1, F2, TYMS, ACOT8, PDHA1, SIRT1, PEX2, CEL, SOAT1, IFNG, REN, ETFA, LPL, ODC1, IL6, LPAR2, ABCB11, DDC, CTH, FAAH, PON1, MTHFR, CNR1, ACACA, ACAA1, GATM, APOA2, CYP2D6, CYP2J2, MAPK1, LEPR, MAPK14, AMACR, SLC25A19, EPHX1, FAR1, CYP1A2, DNM1L, FABP2, NAGS, SLC17A5, ELOVL1, DBT, UGT1A3, PRKAG2, SDHB, INS, DHCR7, ERBB2, HMGCR, UCP3, AHR, TAFAZZIN, PEX19, ALDH18A1, SCARB1, GPD1, NOS3, PEX16, ABCC2, MTOR, CYP17A1, PPARD, PEX14, CYP2E1, ABHD5, FLAD1, HSD17B4, BCAT2, UGT1A7, RARB, ACBD5, HADH, PDHX, UCP1, ADIPOR2, AFP, DBI, GLDC, COL1A1, PSAP, ADRB3, SOD1, SUOX, TPMT, MPO, STAR, IL1B, GLUD1, HRAS, SLC4A1, FABP5, IVD, DPYD, ACOX1, ACOT7, ASAH1, BDNF, PRKAA1, C3, FABP3, ATP7B, HPD, ETFDH, FGF21, COMMD1, AKT1, FOLR1, MLYCD, ALB, CCK, ACSBG1, TPK1, SLC51B, GSTM1, GSS, ACE, SLC16A1, MTR, ACY1, ACADM, SLC27A2, PPARGC1A, AGPAT1, DPP4, APP, FADS2, SLC27A3, ABCB1, HIF1A, ADIPOR1, NPC1, ALOX15, XDH, AHCY, ESR1, TNFRSF11B, SLC27A4, MSR1, PNLIP, ACSM2B, HPRT1, VCAM1, PNPLA3, CRP, ABCD2, GAPDH, MMAA, CYP1A1, UGT1A1, UGT1A8, FABP7, ACAT1, MTHFD1, AKR1D1, ACOX2, SUCLG1, NR1H3, LMBRD1, SLC2A4, FFAR1, CAT, SLC25A4, CROT, NR1H2, OGDH, ACACB, AGXT, SELE, SREBF2, OXA1L, CYP4F11, ACSBG2, ACADL, BCL2, ELOVL3, TP53, GNE, CP, PTPN1, ACAD9, SLC1A5, CASP3, MCCC2, RETN, EGFR, SCD5, RBP4, ACSM3, PHGDH, APOC2, PLA2G6, ACSM2A, ABCG8, PLA2G4A, FABP4, AUH, CYP27B1, IDUA, G6PD, MYC, SUCLA2, GLS, SECISBP2, CYP7B1, HFE, HSD11B2, GSTP1, KCNJ11, ACADS, GOT2, HBB, COX5A, PYY, POMC, OPA3, CYP4F2, ADSL, HLA-DRB1, APOC3, ALOX15B, BAAT, AKR1C2, ALDH9A1, GCK, APOC1, HSD11B1, ABCD3, CYP2U1, PCCB, PRKAB1, LPA, SDHA, FAS, PLTP, BCKDHB, CASP8, HMOX1, PEX5, FABP12, SLC25A20, KYNU, ALAD, ACADVL, ALDH6A1, PAH, ARG1, SLC10A2, PEX7, ARV1, POLG, CYP2A6, TNF, FAXDC2, ALOX5, JUN, HPGD, CRAT, MMAB, EHHADH, GAMT, HMGCL, SLC2A2, IGF2, MVK, MTTP, GSTT1, PTS, BMP6, FADS3, ALDH3A2, NFE2L2, ALDH1A2, NR1I2, PCSK9, CYP19A1, SLC7A11, GHRL, MDH2, MGLL, ACOT1, TF, PEX11B, ATG7, NR3C1, ACP1, FABP1, CYP26A1, TFRC, IGFBP3, NQO1, MB, PCK1, COMT, ACP6, DHFR, SLC1A3

Column: 12967_2025_6704_MOESM3_ESM.csv--SLC7A11
Genes (107): ACSL4, LEP, ELOVL7, ALB, ACSM3, GCK, BGLAP, FBP1, TYR, SOAT2, GLUL, BCKDHB, ELOVL3, SLC6A3, REN, CYP2E1, TYMS, ALDH6A1, TH, FABP4, NAMPT, IL1B, ETFDH, CFTR, NAAA, CYP7A1, CYP27B1, PCK1, CYP4A11, ADIPOQ, FABP5, BCHE, CYP2C19, EPHX2, ACSL1, ACAA1, ACADS, CYP26A1, UGT1A10, ASPA, NAT2, AKR1D1, JUN, COL1A1, IL10, ACAA2, IL6, SI, GAD1, SERPINE1, MMP1, LPL, FABP6, ABCC8, CEL, ACSBG2, LPAR3, LCAT, ACADSB, ALDH2, CYP3A4, LDLR, AGXT2, AFP, IGFBP3, PLIN2, CYP19A1, NQO1, CYP4F2, UGT1A8, KCNJ11, CYP2B6, CRABP1, GCG, FOS, CYP2C9, HBB, GNE, CETP, SLC38A2, CPT1B, SLC4A1, ALOX15B, F9, CP, SLC27A6, GAREM2, FOLR1, GPD1, ESR1, ASS1, G6PD, LPA, SLC51B, MAT1A, EGF, CYP1A2, UGT2B7, PTGS2, HSD17B13, SLC10A1, PRKAA2, CNR1, CYP17A1, CYP2C8, IGF2, SHBG
